Paper: PMC5717538
Source: Rummagene, which extracts columns of genes from supplementary tables. Genes are given as human symbols even where the study used another organism, and not in the table's order.

Column: DataSheet1.XLSX-S1-FunctionalModules-SYMBOL
Caption: referred to as the differential gene activity (DGA) score for each disease state (Table **S0**)  Click here for additional data file
Genes (562): ABCB9, ABCC9, ACADL, ACADM, ACADS, ACADVL, ACHE, ACO2, ACSL1, ACSL3, ACSL4, ACSL6, ACSS1, ACTA1, ACTA2, ACTC1, ACTN2, ACTN3, ACVR1B, ACVR2B, AGRN, AKT1, ALDH3A2, ALDOA, AMPD3, ANG, ANGPT1, ANGPT2, ANGPTL4, ANK1, ANK2, ANK3, ANKRD1, ANKRD2, AQP4, ARPC2, ASPH, ATF2, ATF4, ATP1A2, ATP1B2, ATP1B4, ATP2A1, ATP2A2, ATP5F1A, ATP5F1B, ATP5F1C, ATP5F1D, ATP5F1E, ATP5MC3, ATP5ME, ATP5MF, ATP5MG, ATP5PB, ATP5PD, ATP5PF, ATP5PO, BAG2, BGN, CACNA1H, CACNA1S, CACNA2D1, CACNB1, CACNB3, CACNG1, CALM1, CALM3, CAMK1G, CAMK2A, CAMK2B, CAMK2D, CAMK2G, CAMK4, CAPN3, CAPZA1, CAPZA2, CAPZB, CASP1, CASP3, CASQ1, CASQ2, CCL1, CCL13, CCL17, CCL22, CCN2, CCR7, CD36, CDKN1A, CDKN1C, CHKB, CHRNA1, CHRNB1, CHRND, CHRNE, CHRNG, CHUK, CKM, CKMT2, CLCN1, CLCN2, COL11A2, COL15A1, COL1A1, COL1A2, COL3A1, COL4A1, COL4A2, COL4A3, COL4A4, COL4A5, COL4A6, COL5A1, COL5A2, COL5A3, COL6A1, COL6A2, COL6A3, COLQ, COX11, COX15, COX17, COX5A, COX5B, COX6A2, COX6B1, COX7A1, COX7B, COX7C, COX8A, COXFA4, CPT1B, CPT2, CREB1, CS, CSRP3, CXCL8, CYC1, DAG1, DCN, DES, DLD, DLST, DMAC2L, DMD, DTNA, DTNB, DYSF, ECHDC1, ECHDC2, ECHS1, EEF1A2, EEF1D, EEF1G, EHHADH, EIF1, EIF2B1, EIF2B2, EIF2B3, EIF2B5, EIF4E, ELN, EMB, EMD, ENO3, ERBB2, ERBB4, FABP3, FBN1, FBXO32, FBXO40, FGF1, FGF2, FGFR1, FGFR2, FH, FHL1, FKBP1A, FKTN, FLT1, FN1, FOXO1, FOXO3, FST, G6PC3, GABPA, GABPB1, GADD45A, GAPDH, GATA1, GCLM, GPAM, GPI, GPX3, GSK3B, GSTM1, GSTP1, GSTT2, GYG1, GYS1, HADHA, HADHB, HDAC4, HDAC5, HDAC7, HDAC9, HGF, HIF1A, HK2, HLA-B, HLA-DQA1, HLA-DRB1, HLA-DRB3, HMOX1, HSF1, HSF2, HSPG2, HUWE1, ID1, ID2, ID3, ID4, IDH2, IDH3A, IDH3B, IDH3G, IFNG, IGF1, IGF1R, IGF2R, IKBKB, IKBKE, IKBKG, IL10, IL18, IL1A, IL1B, IL6, IL6R, IMMP1L, IMMP2L, IRS1, ITGA5, ITGA7, ITGB1, ITGB1BP2, JAG1, JPH1, JUNB, KCNA1, KCNA10, KCNA4, KCNA7, KCNB1, KCNC4, KCNJ1, KCNJ11, KCNJ2, KCNJ8, KCNN3, KCNQ4, KCNQ5, KDR, KEAP1, KLHDC3, LAMA2, LAMA4, LAMA5, LAMB1, LAMB2, LAMB3, LAMC1, LAMC2, LARGE1, LDB3, LDHA, LIPE, LITAF, LMNA, LOX, LOXL1, LPIN1, LPL, LRP4, LTBP4, LUM, MAP2K1, MAP2K2, MAPK1, MAPK14, MAPK3, MAPK8, MB, MDH2, MEF2A, MEF2C, MEF2D, MLYCD, MMP1, MMP14, MMP2, MMP9, MSTN, MT1A, MT2A, MTOR, MUSK, MYBPC1, MYBPC2, MYBPH, MYC, MYF6, MYH1, MYH2, MYH3, MYH7, MYH8, MYL1, MYL11, MYL2, MYL3, MYL4, MYL5, MYLK2, MYO18A, MYOD1, MYOG, MYOM1, MYOM2, MYOT, MYOZ1, MYOZ2, MYPN, NCAM1, NDUFA1, NDUFA2, NDUFA3, NDUFA5, NDUFA6, NDUFA7, NDUFA8, NDUFA9, NDUFB1, NDUFB2, NDUFB3, NDUFB5, NDUFB6, NDUFB7, NDUFC1, NDUFC2, NDUFS1, NDUFS2, NDUFS3, NDUFS4, NDUFS5, NDUFS6, NDUFS7, NDUFS8, NDUFV1, NDUFV2, NEB, NES, NFATC1, NFATC4, NFE2L2, NFKB1, NFKB2, NFKBIE, NID1, NID2, NOS1, NOS2, NOS3, NOX1, NOX4, NQO1, NRAP, NRF1, NRG1, NRP1, NRP2, OBSCN, OGDH, OPA1, P4HA1, P4HB, PC, PCNA, PDE4D, PDHA1, PDHB, PDK1, PDK4, PDLIM3, PFKFB1, PFKM, PGAM2, PGF, PGK1, PGM5, PIK3R1, PIK3R2, PIK3R3, PKM, PLN, PLOD3, PNPLA2, POSTN, PPARGC1A, PPARGC1B, PPP3CA, PRKAA2, PRKAB2, PRKAG3, PRKCQ, PROK2, PSMB6, PSMC1, PTGS2, PTPRO, PVALB, PYGM, RAPSN, RCAN1, RNF10, RPS6KB1, RPTOR, RUNX1, RYR1, RYR3, S100A1, S100A4, SCD, SCN1A, SCN4A, SCN5A, SCN7A, SDC2, SDC4, SDHA, SDHB, SDHC, SDHD, SGCA, SGCB, SGCD, SGCG, SLC12A5, SLC12A7, SLC16A1, SLC16A3, SLC24A1, SLC24A3, SLC25A11, SLC25A12, SLC25A20, SLC25A3, SLC25A36, SLC25A4, SLC2A4, SLC2A5, SLC37A4, SLC8A1, SLC8A3, SLN, SMAD2, SMAD3, SMAD7, SNTA1, SNTB1, SNTB2, SNTG1, SNTG2, SOD1, SOD2, SPTA1, SPTB, SPTBN1, SPTBN4, STAT3, SUCLA2, SUCLG1, SUCLG2, SVIL, SYNC, SYNM, TCAP, TFAM, TFB1M, TFB2M, TGFB2, TGFBR1, TGFBR2, TIMM10, TIMM10B, TIMM17A, TIMM17B, TIMM21, TIMM22, TIMM50, TIMP1, TIMP2, TLN1, TLN2, TMOD1, TMOD4, TNF, TNNC1, TNNC2, TNNI1, TNNI2, TNNI3, TNNT1, TNNT3, TOMM20, TOMM22, TOMM40, TOMM70, TP53, TPM1, TPM2, TPM3, TPT1, TRAF2, TRDN, TRIM63, TRPC1, TRPC6, TRPV6, TSC1, TSC2, TTN, TUBA1B, TXN, TXNRD1, TYMP, UBA52, UBE2B, UBE2G1, UCP1, UCP2, UCP3, UGP2, UQCRB, UQCRC1, UQCRC2, UQCRFS1, UQCRH, UQCRQ, USP25, USP9X, UTRN, VCL, VDAC1, VDAC2, VDAC3, VEGFA, VEGFB, VEGFC, VEGFD, VIM, YWHAG

Column: DataSheet1.XLSX-S5-SignatureModules-Gene_Name
Caption: referred to as the differential gene activity (DGA) score for each disease state (Table **S0**)  Click here for additional data file
Genes (156): ABI2, ACAD8, ACO1, ACO2, ACTR2, ACTR3, ADAP2, ADAR, ADPRM, ALDH5A1, ANK1, ANK2, ARPC1A, ARPC1B, ARPC2, ARPC3, ARPC4, ARPC5, ASCL1, ASPH, ATP2A1, BCKDHA, BCKDHB, C6orf15, CASQ1, CASQ2, CD160, CHCHD3, CKB, CKM, CKMT2, COMMD3, COQ3, COQ4, COQ6, COQ7, COQ9, CORO1B, CS, CSF1, CSF1R, DBT, DDR2, DDX21, DHTKD1, DLAT, DLD, DLST, DNM1L, ELF3, EPM2A, EPM2AIP1, ERAP1, FAM171A1, FIS1, FUBP1, GAMT, GBP1, GBP2, GK2, GMFG, GPD1, GPD1L, GPD2, HLA-A, HLA-B, HLA-C, HLA-E, IDH1, IDH2, IDH3A, IDH3B, IDH3G, IER3, IFI16, IFI27, IFI6, IFIT2, IFIT3, IFITM1, IMMT, IP6K2, IRF1, IRF3, IRF4, IRF5, IRF6, IRF7, IRF8, IRF9, ISG20, KIR2DL4, KIR3DL3, LPIN1, LPIN2, LTBP1, LTBP2, LTBP3, LTBP4, MDH1, MDH2, MFN1, MICB, MTCH1, MX1, MX2, NCKAP1, NFU1, OAS1, OAS2, OAS3, OASL, OBSCN, OCA2, OGDH, OGDHL, OR11A1, P3H1, PDHA1, PDHB, PDHX, PDK2, PDK3, PDK4, PLN, PPIB, PPIE, PPP1R3C, PSEN1, PSEN2, PZP, RNASEL, SAMM50, SERPINA1, SERPINH1, SLC25A10, SLC25A11, SLC25A21, SLN, SP100, STAT2, SUCLA2, SUCLG1, SUCLG2, TBXT, TGFB1, TGFB2, TGFB3, TGFBI, TIMP1, TLE1, TLE5, TRIM27, WASF1, WASF2, XAF1

Column: DataSheet1.XLSX-S7-_Gene-Drug_interaction-Gene-drug_interactions_extracted_from_DGiDB_match_type_definite
Caption: referred to as the differential gene activity (DGA) score for each disease state (Table **S0**)  Click here for additional data file
Genes (54): ACAD8, ACO1, ACO2, ACTR2, ALDH5A1, ASPH, ATP2A1, CKB, CKM, CKMT2, CS, CSF1, CSF1R, DDR2, DLAT, DLD, EPM2AIP1, ERAP1, FUBP1, GAMT, GPD1, GPD2, HLA-A, HLA-B, IDH1, IDH2, IDH3A, IDH3B, IDH3G, IFI27, ISG20, MDH1, MDH2, OASL, OGDH, P3H1, PDHA1, PDHB, PDK2, PDK3, PDK4, PPIB, PSEN1, PSEN2, PZP, SERPINA1, SLC25A10, STAT2, SUCLA2, SUCLG1, SUCLG2, TGFB1, TGFB2, TGFB3

Column: DataSheet1.XLSX-S7-_Gene-Drug_interaction-Drug-gene_interactions_from_DGIdb_with_only_approved_drugs_obtained_from_DRUGBANK
Caption: referred to as the differential gene activity (DGA) score for each disease state (Table **S0**)  Click here for additional data file
Genes (41): ACAD8, ACO1, ACO2, ACTR2, ALDH5A1, ASPH, ATP2A1, CKB, CKM, CKMT2, CS, CSF1, CSF1R, DDR2, DLAT, DLD, EPM2AIP1, GAMT, GPD2, HLA-A, HLA-B, IDH1, IDH2, IFI27, MDH2, OASL, P3H1, PDHB, PDK3, PPIB, PSEN1, PSEN2, PZP, SLC25A10, STAT2, SUCLA2, SUCLG1, SUCLG2, TGFB1, TGFB2, TGFB3

Column: DataSheet1.XLSX-S8-_Drugs_in_Disease_Clusters-Target
Caption: referred to as the differential gene activity (DGA) score for each disease state (Table **S0**)  Click here for additional data file
Genes (54): ADCY1, ALMS1, AOC3, ATM, BLVRB, CACNA1I, CCR2, CDCA3, CDIPT, CYP3A4, CYP3A43, E2F2, E2F3, GALNT14, GCAT, GGH, GUCY1A1, GUCY2C, HMMR, HTR6, IDH1, IFNGR1, IL12B, ITPKB, ME3, MPO, NCOA3, PBK, PBRM1, PC, PCYT1B, PDHB, PI4K2A, PKLR, PLAU, PLK4, PTCH1, PTGDR, PTH1R, RAMP1, RPS19, SERPINB2, SIK1, SRR, STK11, SUCLG1, TGFB1, TMLHE, TSC1, TYK2, UCP2, UST, WEE1, WNT7A
